Gene lists read by software from the paper's tables and supplementary files (Rummagene). Names were converted to human gene symbols, whatever the organism studied; row order is not kept.

Genes (5): HOXB13 TOP1 ASXL2 MECP2 DIS3
Column: 12859_2021_4529_MOESM7_ESM.xlsx-NCBI_human-cDNA_also_identified_by_Vecuum_parameters_-l_10_-Q_1_-s_3
Caption: generated from primary tumors in The Cancer Genome Atlas [5], we identified 69 samples (1**7**)  Additional file 7. cDNAs detected by Vecuum in select samples from TCGA, ENCODE and NCBI SRA datasets

Genes (8): ZNF274 POLR2A NFRKB BHLHE40 SUZ12 FOXK2 CCAR2 EZH2
Column: 12859_2021_4529_MOESM4_ESM.xlsx-Samples_with_detected_cDNAs-target_of_assay
Caption: datasets with different types of high-throughput sequencing experiments to assess potential cDNA cross-contamination. Among **4**  Additional file 4. Identified cDNAs in samples from ENCODE

Genes (15): KRT20 PPARG IL2RA HRAS HNF4A PAX7 E2F1 KLF4 GLO1 MYC TRIM28 ZNF274 ESR1 TERT RAF1
Column: 12859_2021_4529_MOESM4_ESM.xlsx-List_of_detected_cDNAs-ACP3
Caption: datasets with different types of high-throughput sequencing experiments to assess potential cDNA cross-contamination. Among **4**  Additional file 4. Identified cDNAs in samples from ENCODE

Genes (6): AR HOXB13 MECP2 H3C7 TP53 PATZ1
Column: 12859_2021_4529_MOESM5_ESM.xlsx-Samples_with_detected_cDNAs-cDNA_introduced_intentionally_from_SRA_information
Caption: cross-contamination. Among 402 ATAC-seq experiments generated from primary tumors in The Cancer Genome Atlas [**5**]  Additional file 5. Identified cDNAs in select human samples from the NCBI SRA

Genes (38): RAB31 CDKN1B KLF4 POU5F1 RFX5 HACE1 ERG HOXC11 GLYR1 NSD3 AR DIS3 BAP1 MYC H3-3B NF2 MECP2 SOX2 FBXW7 TOP1 FUS PHF1 KDM1A PAF1 PAWR ASXL1 EPC1 BRD4 SPOP NFKBIA FOXO1 HOXB13 H3C7 PATZ1 ASXL2 CCSER1 TP53 HDAC3
Column: 12859_2021_4529_MOESM5_ESM.xlsx-List_of_detected_cDNAs-AKT1
Caption: cross-contamination. Among 402 ATAC-seq experiments generated from primary tumors in The Cancer Genome Atlas [**5**]  Additional file 5. Identified cDNAs in select human samples from the NCBI SRA

Paper: PMC8709999
